Paper: PMC2193904
Source: Rummagene, which extracts columns of genes from supplementary tables. Genes are given as human symbols even where the study used another organism, and not in the table's order.

Column: 20021806.nxml--Gene
Caption: effective concentration of Ag required for 50% of the maximal response (EC50), summarized in **Table II**  Half-maximal (EC50) Lymphokine mRNA Response of BMMCs to AgMIP-1αIL-4IL-2MIP-1βM-CSFMCP-1IFN-γIL-13TNF-αMIP-2LIFIL-6IL-10IL-3
Genes (8): CCL2, IL2, IL4, IL3, IL10, IL13, LIF, IL6
